Paper: PMC12186288
Gene lists read by software from the paper's tables and supplementary files (Rummagene). Names were converted to human gene symbols, whatever the organism studied; row order is not kept.

Column: LIV-45-0-s001.docx-0-Unnamed_1; LIV-45-0-s001.docx-3-Biomarkers_at_baseline
Genes (7): PAM CXCL10 VCAN TNC FBN1 IGFBP7 THBS1
